Gene lists read by software from the paper's tables and supplementary files (Rummagene). Names were converted to human gene symbols, whatever the organism studied; row order is not kept.

Genes (241): ABCC3, ACHE, ACP5, ACSM5, ADAMDEC1, AK8, ALDH2, ALOX15B, AMN, AMZ1, ANKRD2, APBA2, APOC1, APOC2, APOE, ARHGAP44, ARL4D, ATP1A4, ATP2B2, ATP6V0D2, B4GALT6, BACH2, BEAN1, BEGAIN, BHLHE41, BIRC7, C5AR1, C8G, CACNG4, CALML5, CAMK1G, CAMK2A, CAPG, CASQ1, CBS, CCDC116, CCL15, CCL17, CCL3L1, CDA, CEBPA, CES1, CFAP300, CHI3L1, CHIT1, CHST6, CLDN7, CLEC4D, CLEC4E, CLEC6A, CNIH3, COL26A1, COL9A3, COLEC12, COXFA4L3, CPM, CPNE9, CRABP1, CRYBB1, CSF2RA, CSTA, CTNND2, CTSK, CYP27A1, CYP27B1, CYP2S1, CYP4F22, CYRIA, DAPL1, DCANP1, DCSTAMP, DEPTOR, DGAT2, DNAAF19, DNAJB13, DNAJC5B, DNASE2B, DPYS, DQX1, EGF, ELOVL3, ENTHD1, ENTREP2, FABP3, FAIM2, FAM20C, FBP1, FCN1, FHAD1, FRMD5, G0S2, GABRA5, GADD45G, GDF15, GFAP, GFRA3, GJB2, GNAZ, GPC3, GPNMB, GSDME, HES2, HS3ST2, HSPA1B, HTRA4, IGDCC3, IL12B, IL22RA1, IL3RA, IL4I1, IRS2, IRX6, ITGAM, ITIH1, ITIH3, JAML, KCNF1, KCNJ5, KCNMA1, KLF14, KLHL14, KRT36, LAD1, LAMB3, LCE1E, LCN8, LCNL1, LGALS2, LGI2, LIN7A, LMO7, LTA, LYZ, MAGEB1, MAOA, MAOB, MCHR1, MEGF11, MEP1A, MEST, MGAT3, MGST1, MMP10, MMP14, MMP25, MMP9, MNX1, MOG, MYO18B, MYO1A, NCCRP1, NDP, NEURL3, NIBAN3, NKAIN4, NMRK2, NRIP3, NUPR1, OR13A1, ORM1, ORM2, OSCAR, OSGIN1, PADI2, PAX8, PGBD5, PIR, PKP1, PLA2G2D, PLA2G7, PLAU, PLAUR, PLEKHG3, PLIN4, POF1B, POPDC3, PPP1R1A, PRDM15, PRELID3A, PRSS36, PTGDS, PTGES, PTGIR, PTGS1, RALGPS2, RARRES1, RBMXL2, RGS6, RSPH14, RTN1, RTN4R, RUNDC3B, SAMD5, SAMD7, SCARA5, SCUBE2, SDC4, SDR42E1, SDSL, SHISA9, SIGLEC12, SIGLEC14, SIGLEC15, SLC47A1, SLC4A11, SLC51A, SLC5A12, SLC6A7, SLC7A11, SLIT1, SMIM14, SOD2, SPATA12, SPATS1, SPHK1, SQOR, STEAP3, SULT1C2, TAFA4, TFCP2L1, TIFAB, TM4SF19, TMEM119, TMEM163, TNFRSF4, TPD52, TREM2, TRIM72, TRPA1, TSPAN10, TTC39A, TVP23A, UBD, UNC13A, UNC13B, USP43, VMO1, VNN1, ZMYND15, ZNF214, ZNF215
Column: 12885_2021_8660_MOESM1_ESM.docx-0-geneSymbol
Caption: = 0.84 and GS =0.17, genes in magenta module are shown in Supplemental Table **S1**  Additional file 1

Paper: PMC8369790
